Paper: PMC3601559 (part 3 of 3)
Gene lists read by software from the paper's tables and supplementary files (Rummagene). Names were converted to human gene symbols, whatever the organism studied; row order is not kept.

Column: NIHMS437498-supplement-3.xlsx-trans_vrs_vehicle-symbol
Caption: biotin-streptavidin methods coupled with SILAC (Stable isotope labeling by amino acids in cell culture) MS**2**
Genes (1332): AAAS, ABCB1, ABCB6, ABCB7, ABCC1, ABCC4, ABCD1, ABCD3, ABCE1, ABHD12, ABHD13, ABHD16A, ABHD17B, ABHD3, ABHD5, ABHD6, ACACA, ACADVL, ACLY, ACOX1, ACP2, ACSL1, ACSL3, ACSL4, ACTA1, ACTA2, ACTB, ACTC1, ACTG2, ACTN1, ACTN4, ADAM10, ADAM17, ADAM9, ADCY3, ADCY9, ADPGK, AFG3L2, AGK, AGPAT1, AGPAT2, AGPAT4, AGPAT5, AGPS, AGTRAP, AHCY, AHNAK, AIFM1, AIFM2, AIG1, AIMP2, AK2, ALB, ALCAM, ALDH18A1, ALDH3A2, ALDH3B1, ALDH3B2, ALDOA, ALG1, ALG10, ALG12, ALG14, ALG2, ALG5, ALG6, ALG8, ALG9, AMFR, ANKH, ANKLE2, ANO10, ANO6, ANXA1, ANXA2, ANXA5, ANXA6, API5, APMAP, APOB, APOL2, APOO, APOOL, ARF1, ARF3, ARF4, ARFGAP1, ARHGAP17, ARL6IP1, ARL6IP5, ARL6IP6, ARMC10, ARMCX3, ARV1, ASAH1, ASPH, ATAD1, ATAD3A, ATAD3B, ATG9A, ATIC, ATL2, ATP11C, ATP13A1, ATP13A3, ATP1A1, ATP1A3, ATP1B3, ATP2A2, ATP2B1, ATP2B4, ATP2C1, ATP5F1A, ATP5F1B, ATP5F1C, ATP5MG, ATP5MK, ATP5PB, ATP5PD, ATP5PO, ATP6AP1, ATP6AP2, ATP6V0A1, ATP6V0A2, ATP6V0C, ATP6V1G2, ATP7A, ATP9A, ATXN10, AUP1, B4GALT1, B4GALT2, B4GALT4, BAG6, BCAP29, BCAP31, BCL2L13, BCS1L, BFAR, BID, BNIP1, BPNT2, BRI3BP, BSDC1, BSG, BST2, BUD31, BZW1, BZW2, C1QBP, C2CD2, CALR, CAMLG, CAND1, CANX, CAP1, CAPN2, CAPRIN1, CASK, CAV1, CAVIN1, CCDC47, CCT2, CCT3, CCT4, CCT5, CCT6A, CCT7, CCT8, CD151, CD276, CD44, CD63, CD81, CD82, CD9, CD99L2, CDC37, CDIPT, CDKAL1, CDS2, CENPA, CEPT1, CERS2, CERS5, CERS6, CFAP54, CFAP65, CFL1, CHD4, CHPT1, CHST12, CHST14, CHST3, CISD1, CISD2, CKAP4, CKLF, CLCC1, CLCN3, CLCN5, CLDND1, CLEC2D, CLGN, CLN6, CLPTM1, CLPTM1L, CLTC, CLTCL1, CLU, CMTM6, CNBP, CNIH1, CNIH4, CNNM3, CNOT1, CNP, CNTNAP1, COA1, COA3, COL4A4, COLGALT1, COMT, COPA, COPG1, COPZ1, COX11, COX15, COX20, COX4I1, COX7A2, COXFA4, CPD, CPS1, CPSF6, CPT1A, CPT2, CRELD1, CRLF1, CRTAP, CSE1L, CSGALNACT2, CT83, CTSD, CXCR4, CYB5A, CYB5B, CYB5R3, CYBRD1, CYC1, CYP20A1, CYP2S1, CYP2U1, CYP51A1, DAD1, DAGLB, DCAKD, DCD, DDOST, DDRGK1, DDX17, DDX21, DDX39A, DDX3Y, DDX5, DEGS1, DERL1, DERL2, DESI2, DGKE, DHCR24, DHCR7, DHDDS, DHRS1, DHRS13, DHRS7, DHRS7B, DHX9, DNAJC1, DNAJC13, DNAJC14, DNAJC5, DNM1L, DOLK, DOLPP1, DPAGT1, DPM1, DPM3, DPY19L1, DPY19L4, DSEL, DSG3, DYNC1H1, EBP, ECE1, ECPAS, EDARADD, EDC4, EDIL3, EEF1A1, EEF1D, EEF1G, EEF2, EFCAB14, EFNB2, EFTUD2, EI24, EIF3A, EIF3B, EIF3E, EIF3F, EIF3M, EIF4A1, EIF4A2, EIF4G1, EIF4G2, EIF5A, ELOVL1, ELOVL5, EMC1, EMC10, EMC3, EMC4, EMC7, EMD, EMP3, ENDOD1, ENG, ENO1, ENTPD7, EPHX1, EPRS1, ERG28, ERGIC1, ERGIC2, ERGIC3, ERLIN2, ERMP1, ERP29, ESYT1, ESYT2, ETFDH, ETV4, EZR, F3, F5, FADS1, FADS2, FADS3, FAF2, FAM114A1, FAM114A2, FAM162A, FAM177A1, FAM3C, FAM8A1, FAR1, FASN, FASTKD4, FBL, FDFT1, FERMT2, FH, FHL3, FITM2, FKBP11, FKBP8, FLNA, FLNB, FLNC, FLVCR1, FNDC3A, FNDC3B, FRMD3, FSCN1, FUBP1, FUNDC1, FZD2, FZD6, G6PC3, GALNT1, GALNT13, GALNT2, GALNT3, GANAB, GAPDH, GART, GCN1, GDE1, GDPD3, GEMIN4, GET3, GGCX, GHITM, GJA1, GLCE, GLIPR1, GLT8D1, GNA11, GNAI2, GNAI3, GNB1, GNPAT, GOLGB1, GOLIM4, GOLPH3, GOLT1B, GOSR1, GOSR2, GPAA1, GPAT3, GPAT4, GPD2, GPHRB, GPI, GPR107, GPR108, GPR180, GPRC5A, GRAMD2B, GRPEL1, GSTM3, GSTP1, GTF2I, H1-2, H1-3, H1-4, H1-5, H2AC1, H2AC12, H2AC13, H2AC18, H2AC20, H2AC21, H2AC25, H2AC6, H2AC7, H2AC8, H2AJ, H2AX, H2BC11, H2BC12, H2BC12L, H2BC13, H2BC14, H2BC15, H2BC17, H2BC18, H2BC21, H2BC26, H2BC3, H2BC5, H2BC9, H3-3B, H3-4, H3C14, H4C3, HACD1, HACD2, HACD3, HACL2, HADH, HADHA, HBA2, HCCS, HEATR1, HEBP1, HK1, HK2, HM13, HMGCR, HMOX1, HMOX2, HNRNPA1, HNRNPA2B1, HNRNPD, HNRNPF, HNRNPH1, HNRNPK, HNRNPL, HNRNPM, HNRNPR, HNRNPU, HS2ST1, HSD17B11, HSD17B12, HSDL1, HSP90AA1, HSP90AB1, HSP90B1, HSPA13, HSPA1B, HSPA1L, HSPA4, HSPA5, HSPA8, HSPA9, HSPD1, HTATIP2, HYOU1, ICMT, IER3IP1, IGF2R, IKBIP, ILF2, IMMT, INF2, IPO5, IPO7, IPO9, IQGAP1, ITGA3, ITGA5, ITGB1, ITGB4, ITM2B, ITPR1, ITPRIP, JAGN1, KCNG1, KCNK1, KCNN4, KDELR1, KDELR2, KDELR3, KDSR, KIAA2013, KPNA2, KPNA4, KPNB1, KRT18, KTN1, L1CAM, L2HGDH, LAMB1, LAMC1, LAMP1, LAMP2, LAPTM4A, LARS1, LAS1L, LAT, LBR, LCLAT1, LDAH, LDHA, LDHB, LEMD2, LEMD3, LETM1, LGALS1, LMAN1, LMAN2, LMBR1, LMBRD1, LMBRD2, LMF2, LMNA, LMNB1, LMNB2, LNPK, LONP1, LPCAT1, LPCAT2, LPCAT3, LPCAT4, LPGAT1, LPL, LRPPRC, LRRC59, LRRC8A, LRRC8C, LRRC8D, LRRC8E, LSS, LY6K, LYSMD3, M6PR, MACROH2A1, MAN1B1, MAN2A1, MATR3, MBOAT2, MBOAT7, MCAM, MCCC1, MCM3, MCTP2, MCU, MDH2, MEST, METTL9, MFN1, MFN2, MFSD1, MGST1, MGST2, MGST3, MIA2, MIA3, MICAL2, MICOS13, MICU1, MIER1, MIGA1, MIMS1, MIMS2, MMGT1, MOGS, MOSPD2, MPDU1, MPV17, MRPL12, MRRF, MSMO1, MSN, MT-CO1, MT-CO2, MT-CO3, MT-ND2, MT-ND4, MT-ND5, MTCH1, MTCH2, MTDH, MTFP1, MXRA7, MYADM, MYBBP1A, MYH10, MYH9, MYOF, NAT10, NCAPD2, NCBP1, NCEH1, NCLN, NCSTN, NDC1, NDUFA13, NDUFA8, NDUFA9, NDUFB1, NDUFB10, NDUFB3, NDUFB4, NDUFB6, NDUFB8, NELFCD, NFXL1, NIBAN2, NIPA2, NIPBL, NME1, NNT, NOMO1, NOMO2, NOMO3, NONO, NOP56, NOP58, NPC1, NPM1, NPR3, NPTN, NRM, NSDHL, NSUN2, NT5C3A, NUCB1, NUCLEOLIN, NUMA1, NUP107, NUP155, NUP160, NUP210, NUP35, NUP85, NUP88, NUP93, NUS1, OAT, OCIAD1, ODR4, OPA1, OPA3, ORMDL1, OSBP, OSBPL8, OSTC, OTULINL, OXA1L, P4HB, P4HTM, PABPC1, PABPC3, PABPC4, PANX1, PAQR5, PAQR7, PARP1, PBXIP1, PC, PCBP1, PCBP2, PCBP3, PCCA, PCNA, PCYOX1, PDCD11, PDE3A, PDE3B, PDHA1, PDIA3, PDIA6, PDS5A, PDS5B, PELP1, PERP, PEX14, PEX16, PEX3, PFDN5, PFN1, PGAM1, PGAM2, PGAM4, PGAP4, PGK1, PGRMC1, PGRMC2, PHB1, PHGDH, PI4K2A, PIEZO1, PIGA, PIGG, PIGK, PIGL, PIGM, PIGN, PIGO, PIGQ, PIGS, PIGT, PIGU, PISD, PITPNB, PKD2, PKM, PLA2G4A, PLD3, PLEC, PLIN2, PLIN3, PLOD1, PLP2, PLPP2, PLPP3, PLPP6, PLSCR1, PLXND1, PMPCA, PNKD, PNN, PNPLA2, PNPLA3, PNPLA6, PODXL, PODXL2, POMT1, POMT2, PON2, POR, PORCN, PPIA, PPIB, PPP1CA, PPP1CB, PPP1CC, PPP2R1A, PPT1, PPT2, PRAF2, PRDX1, PRDX3, PREB, PREP, PRKAR2A, PRKDC, PRPF19, PRPF6, PRPF8, PRRC1, PRSS21, PSAP, PSEN1, PSEN2, PSMC3, PSMD1, PSMD11, PSMD14, PSMD2, PSME3, PTBP1, PTDSS1, PTDSS2, PTGES, PTGES2, PTP4A2, PTPN1, PTPRD, PTPRF, PTPRS, PTTG1IP, PUF60, PVR, PYGB, QPCTL, QSOX2, RAB10, RAB11A, RAB11B, RAB12, RAB14, RAB18, RAB1A, RAB1B, RAB21, RAB29, RAB2A, RAB31, RAB32, RAB34, RAB5A, RAB5C, RAB8A, RAB9A, RABAC1, RAC1, RACK1, RAN, RANBP2, RANGAP1, RAP1B, RBM39, RCE1, RDH10, RDH11, RDH13, REEP3, REEP4, REEP5, RER1, RETREG1, RETREG2, RETREG3, RETSAT, RFT1, RGPD1, RHBDD2, RHOA, RHOB, RHOC, RHOT1, RHOT2, RIF1, RMDN1, RMDN3, RNF121, RNF13, RNF145, RNF170, RPL10, RPL11, RPL13, RPL15, RPL18, RPL19, RPL22, RPL23, RPL24, RPL27, RPL28, RPL3, RPL30, RPL32, RPL36A, RPL36AL, RPL37A, RPL38, RPL4, RPL6, RPL8, RPLP0, RPLP2, RPN1, RPN2, RPS18, RPS23, RPS24, RPS26, RPS27, RPS27A, RPS27L, RPS3, RPS3A, RPS4X, RPS5, RPS7, RPS8, RPS9, RPSA, RRBP1, RTN2, RTN3, RTN4, RTN4IP1, RUSF1, S100A10, S100A11, SACM1L, SAMM50, SAR1A, SAR1B, SARAF, SC5D, SCAMP1, SCAMP2, SCAMP3, SCAP, SCARB1, SCARB2, SCCPDH, SCD, SCD5, SCGB1D1, SCO1, SCO2, SDHA, SDHB, SDHC, SDHD, SDR16C5, SEC11C, SEC22A, SEC61A1, SEC61B, SEC62, SEC63, SEL1L, SELENOI, SERINC1, SERINC3, SERPINH1, SET, SF3B1, SFPQ, SFXN1, SFXN3, SFXN4, SGCE, SGMS1, SGMS2, SGPL1, SGPP1, SHMT2, SIGMAR1, SIPA1, SLC11A2, SLC12A2, SLC12A4, SLC12A5, SLC12A6, SLC12A7, SLC15A4, SLC16A1, SLC16A3, SLC16A6, SLC16A7, SLC18B1, SLC19A1, SLC19A2, SLC1A1, SLC1A2, SLC1A5, SLC20A2, SLC25A1, SLC25A10, SLC25A11, SLC25A12, SLC25A13, SLC25A15, SLC25A16, SLC25A17, SLC25A19, SLC25A20, SLC25A22, SLC25A24, SLC25A25, SLC25A29, SLC25A3, SLC25A32, SLC25A33, SLC25A36, SLC25A38, SLC25A4, SLC25A40, SLC25A44, SLC25A46, SLC25A5, SLC25A51, SLC25A52, SLC25A6, SLC27A2, SLC27A3, SLC27A4, SLC29A1, SLC2A1, SLC2A13, SLC2A8, SLC30A1, SLC30A5, SLC30A6, SLC30A7, SLC31A1, SLC33A1, SLC35A3, SLC35B2, SLC35C1, SLC35E1, SLC35F2, SLC35G2, SLC38A1, SLC38A12, SLC38A2, SLC38A5, SLC39A14, SLC41A3, SLC43A3, SLC44A1, SLC44A2, SLC47A1, SLC4A7, SLC5A6, SLC61A1, SLC67A1, SLC6A13, SLC6A15, SLC6A6, SLC75A1, SLC7A1, SLC7A11, SLC7A2, SLC7A5, SLC7A6, SLC9A1, SLC9A6, SMARCA1, SMARCA5, SMDT1, SMPD2, SMPD4, SNAP23, SND1, SNRNP200, SNRPB, SNRPD1, SNRPD2, SNRPN, SNX14, SNX6, SOAT1, SPCS1, SPCS2, SPPL2A, SPPL2B, SPTAN1, SPTBN1, SPTBN2, SPTBN4, SPTLC1, SPTLC2, SPTLC3, SQLE, SRD5A3, SRP54, SRP68, SRPRA, SRPRB, SSR1, SSR3, SSR4, SSRP1, ST3GAL4, ST7, STAG2, STARD3, STARD3NL, STARD7, STEAP3, STIM1, STOM, STT3A, STT3B, STX10, STX12, STX18, STX4, STX5, STX6, STX7, STX8, STXBP1, SUB1, SUN1, SUN2, SURF4, SV2A, SYAP1, SYMPK, SYN1, SYNCRIP, SYNGR2, SYPL1, SYS1, SYVN1, TAP1, TAP2, TAPBP, TAPT1, TARDBP, TARS1, TAX1BP3, TBC1D15, TBL2, TCIRG1, TCP1, TEAD4, TECR, TEX10, TFDP2, TFRC, THEM6, TICAM2, TIMM17A, TIMM17B, TIMM21, TIMM22, TIMM23, TIMM29, TIMM44, TIMM50, TIMMDC1, TKT, TLN1, TLN2, TM9SF1, TM9SF2, TM9SF3, TM9SF4, TMBIM4, TMBIM6, TMCC1, TMCO1, TMED1, TMED10, TMED2, TMED5, TMED9, TMEM106B, TMEM109, TMEM11, TMEM120B, TMEM126A, TMEM126B, TMEM128, TMEM129, TMEM131, TMEM147, TMEM14C, TMEM160, TMEM161A, TMEM165, TMEM167A, TMEM168, TMEM177, TMEM186, TMEM201, TMEM208, TMEM230, TMEM245, TMEM259, TMEM260, TMEM33, TMEM38B, TMEM39B, TMEM41B, TMEM43, TMEM59, TMEM62, TMEM68, TMEM70, TMEM87A, TMEM87B, TMEM94, TMPO, TMT1A, TMTC3, TMUB1, TMUB2, TMX1, TMX3, TMX4, TNPO1, TOMM20, TOMM22, TOMM40, TOMM70, TOP2A, TOP2B, TOR1A, TOR1AIP1, TOR1AIP2, TOR1B, TOR3A, TOR4A, TPBG, TPCN1, TPD52, TPD52L2, TPI1, TPM3, TPM4, TPP1, TPR, TPRG1L, TPST1, TRABD, TRAM1, TRAP1, TRIM13, TRIM28, TSPAN14, TSPAN6, TSPO, TTBK2, TTYH3, TUBA1A, TUBA1B, TUBA1C, TUBA4A, TUBA8, TUBB, TUBB2A, TUBB2B, TUBB3, TUBB4B, TUBB6, TUFM, TUSC3, TVP23B, TXNDC15, TXNDC5, TXNRD1, U2AF2, U2SURP, UBA1, UBA52, UBAC2, UBE2J1, UBE2V1, UBIAD1, UBXN4, UBXN8, UFL1, UGCG, UGT8, UNC93B1, UPF1, UQCRC1, UQCRFS1, UQCRQ, UTRN, VAMP2, VAMP3, VAMP7, VANGL1, VAPA, VAPB, VAT1, VCL, VCP, VDAC1, VDAC2, VDAC3, VEZT, VIM, VKORC1L1, VMA12, VMP1, VPS13A, VRK2, VTI1B, WFS1, WLS, XAB2, XPO1, XPR1, XRCC5, XRCC6, XXYLT1, YIF1A, YIF1B, YIPF3, YIPF6, YME1L1, YWHAB, YWHAQ, YWHAZ, ZDHHC12, ZDHHC20, ZDHHC21, ZDHHC24, ZDHHC3, ZDHHC6, ZFYVE27, ZKSCAN7, ZMPSTE24, ZNF155, ZNF366, ZW10

Column: NIHMS437498-supplement-1.docx-0-Protein_symbol
Caption: hereafter and were synthesized from a common precursor - the bile acid hyodeoxycholic acid (**Supplementary Note**)
Genes (14): ARV1, CAV1, CD82, CYP51A1, DHCR24, DHCR7, EBP, HMGCR, MSMO1, NPC1, NSDHL, SCAP, SOAT1, TSPO
